Source: Rummagene, which extracts columns of genes from supplementary tables. Genes are given as human symbols even where the study used another organism, and not in the table's order.

Genes (175): GABBR2, SLC9A6, NEURL1, PPFIBP2, EDN1, ERMP1, FRAS1, SEC14L4, GLCCI1, PARM1, FFAR2, SEMA3D, GRB10, MUC4, BEGAIN, GGT6, PTGFR, PTP4A3, JAZF1, PRRT4, HMGA2, MSRB3, CDKN1A, UST, SOX7, PI3, SLC39A11, SLAMF7, LBH, EMB, IGFBP4, ELAVL1, NCAPD2, RELN, NFKBIA, PIK3AP1, GIP, SOD2, FHOD3, ROBO1, HYDIN, CRKL, MYPN, PLCXD1, PRKAR2B, EPHX2, PPP1R14D, IL11, VIM, CELF5, GSDMC, RGCC, GRAMD1C, LCP1, SLC44A4, WNT5A, CEACAM7, EYA1, PSG2, HOGA1, LRRC8C, EGR1, VSX1, PTHLH, UNC5CL, MGP, WNT5B, PSG5, C22orf39, KLF12, IGF2, PPP1R16B, DKK3, FGF1, ARHGEF37, ANXA10, HDAC9, LAG3, TSPAN1, HOXB13, ZNF138, OLFML2A, LRP12, BEX2, PARP8, DPYD, SLC2A6, SERPINB5, RUNX1T1, PRR16, OTUD1, PDE4B, KCTD12, MDGA1, CRYAB, TMOD2, LEF1, STK38L, AIFM3, UBXN10, PBX1, CCDC116, DYRK4, ZNF74, DHRS2, GABARAPL1, EIF1AY, LEMD1, EGR2, PARD3B, SAV1, TMEM156, CYBB, LHX6, TBX6, NINJ2, SERPING1, ZNF708, TRMT2A, SLC4A11, BCL2L13, WNT4, TTC33, SLC2A3, XK, TLE4, HMGCLL1, MARK1, CCR1, IL20RA, NAV3, PSG1, SLC23A1, MGAM, ZNF92, SOX2, ITGBL1, CAMK1D, C1S, SPTB, RIMKLB, NBL1, FUT8, IGFBP1, COL9A3, AADAC, AHI1, PAPPA, DUSP16, ZNF655, IRX2, PRRX2, SLC1A1, PDCD1LG2, FAAH2, ST6GAL1, THAP7, GNB4, CD274, ZNF300, MAPK1, THEMIS2, SGSM1, NUAK1, RBM20, GCNT1, GPRASP3, EEF1A1, SPOCK1, COL4A6, AGPAT4, GPHN, CRCP, SIRPB2, MIS18BP1
Column: sj-docx-1-tct-10.1177_15330338211056809.docx-2-Source
Caption: sj-docx-1-tct-10.1177_15330338211056809 - Supplemental material for Construction of a circRNA-miRNA-mRNA Regulated Pathway Involved in EGFR-TKI Lung Adenocarcinoma Resistance  Click here for additional data file

Genes (52): GABBR2, IGF2, CRKL, SOX2, CEACAM7, RELN, PDCD1LG2, COL9A3, COL4A6, GCNT1, CD274, FGF1, NFKBIA, BCL2L13, LEF1, RUNX1T1, IGFBP4, IL11, SLC2A3, GABARAPL1, GIP, VIM, SERPING1, WNT5A, MGAM, PTP4A3, FFAR2, MUC4, PBX1, DUSP16, WNT4, MDGA1, MAPK1, EGR1, PRKAR2B, IL20RA, EGR2, ST6GAL1, PTGFR, PAPPA, AHI1, PTHLH, WNT5B, EDN1, CCR1, CYBB, TLE4, C1S, GNB4, NCAPD2, TMOD2, IGFBP1
Column: sj-docx-1-tct-10.1177_15330338211056809.docx-3-Protein

Paper: PMC8647233
